Gene lists read by software from the paper's tables and supplementary files (Rummagene). Names were converted to human gene symbols, whatever the organism studied; row order is not kept.

Genes (11): CEP19, PTK2, SPATC1, TBCCD1, NDRG1, CEP72, NPM1, CEP76, MCPH1, CTNNB1, NEURL4
Column: 41598_2020_Article_68629.nxml--Centrosome_gene
Caption: following candidates as potential causes of CA in human cancer: gain of function of CEP**1**  Top hits for drivers of centrosome amplification in human cancerCEP19CEP72CEP76CTNNB1MCPH1NEURL4NDRG1NPM1PTK2SPATC1TBCCD1

Genes (364): TUBGCP3, PLEKHA7, ZMYND10, FIGN, RASSF10, CEP44, BIRC6, PLK1, CEP85L, RITA1, CCDC78, CETN3, RAB8A, BRCA2, CTNNB1, TPGS1, FEZ1, AGBL2, CDK1, C10orf90, CEP76, NEURL4, CCDC81, FTCD, STOX1, RTRAF, CCDC28B, BOD1, SIRT2, GNAI2, RILPL2, SCLT1, CCT5, RELB, FBXL7, CEP63, DCTN4, TUBGCP5, CETN1, LZTS2, CEP89, USP20, KIF24, CAMK2B, CDC42, SPMIP4, DTL, AJUBA, HOOK2, KIF13A, CEP164, CEP68, TBCCD1, CEP135, AUNIP, BBS1, ROCK2, CDK5RAP3, FAM110C, CCDC38, BBS4, SPAST, SAXO6, NEK7, ZNF365, TACC2, PDCD6IP, RPGRIP1L, PTPN20, CEP20, RAB11FIP4, CCDC13, IQCB1, HAUS8, DZIP1, RNF19A, ARL2, CEP126, HAUS6, NEIL1, NUBP1, STIL, YES1, LRRCC1, XRCC2, PIBF1, CCNF, ODAD3, TTC28, NINL, CCP110, RILPL1, CSPP1, ZFYVE26, IST1, CDC16, LRRC45, CCSAP, NEDD1, NDE1, TCP1, AKAP11, SAC3D1, FBF1, KIFC1, CDC20, ECPAS, MKS1, RASSF7, AURKA, MPLKIP, TTC19, NR3C1, CEP152, MAK, KIF18A, TUBG2, TMUB1, PLK4, ODF2, CSNK1A1, KIZ, CEP72, ERCC6L2, EVI5, RAB11FIP3, TUBGCP2, CLIC4, SSNA1, CDK6, CROCC, LCA5, SNX10, CEP57, IFT20, NUMA1, TXNDC9, BBS5, PPP4R3A, CEP290, ARFGEF2, NDEL1, RASSF1, CFAP184, SNCG, CEP112, TUBD1, CETN2, FRY, LRWD1, MAP10, USP33, TACC1, PDE4D, CEP120, KLHL22, CEP85, POC1A, PAFAH1B1, PPP4R2, FAM110A, HAUS4, NUDCD2, CEP295, TUBGCP6, CCT4, BLOC1S2, KIFC3, SLF1, PDE4DIP, NEK2, HAUS5, BBS9, KIF2A, CEP97, CEP95, CEP55, CEP128, TRIOBP, ACTR1A, MAP2K1, ALDOB, CCDC141, FLII, MAPK1, C2CD3, MAP3K11, LATS1, RPS7, BBS7, AKAP9, RAD18, CKAP5, HAUS7, HAUS1, UXT, FAM110B, SPDL1, CCT8, CEP57L1, CUL7, CLASP1, TTC23L, MLLT11, SCYL1, CEP70, CNTLN, MAPRE1, SPICE1, MZT2B, CCDC14, CEP104, UNC119, MARK4, OFD1, CHD4, CFAP263, MCPH1, IFT140, SGO1, CEP131, DIAPH1, KATNB1, ROCK1, PPP1R42, KIF2B, MZT2A, ALMS1, WDR35, CCDC8, KIAA0753, LATS2, CCDC116, DISC1, PCM1, ATF5, CEP192, CCDC124, MASTL, PLK3, RBBP6, TSSK2, HAUS2, AGBL4, NPM1, BUB1B, CEP162, MAD1L1, TUBG1, CDK5RAP2, CYLD, MTUS1, UBXN6, WDR62, NEK6, PARP3, CLIC5, RUVBL1, SPAG5, DCLRE1B, ARL3, PLA2G3, MIB1, RABGAP1, RPGR, TTC8, BRSK1, RAD51, CHD3, SASS6, CEP350, MZT1, KATNA1, CFAP20, CEP83, OBSL1, SPATC1, JTB, ATF4, CIRSR, ZFYVE19, TUBGCP4, TUBE1, CCDC85B, CSNK1D, MVB12A, CRMP1, PLK2, NIN, TOPBP1, HEPACAM2, CEP43, CFAP96, TRIP4, TSKS, IRAG2, NCKAP5L, PPP4C, PTK2, CDC25B, TTBK2, CEP41, CPAP, CEP170, BOD1L2, ARL2BP, CCDC92, BICDL1, KIF20B, SLMAP, GNAI3, STX1B, NEK1, CEP78, HERC2, MPHOSPH9, IFT88, DCAF12, DCTN3, CIB1, NDRG1, NPHP4, STARD9, CNTROB, RGS14, CCNB1, SAXO1, RAD51D, BCL2L1, WASHC1, CCDC146, CTDP1, EFHC1, CDK2, POC5, HAUS3, SSX2IP, NUBP2, FSD1, PCNT, RAB6C, CEP19, WRAP73, CDC14A, SDCCAG8, RGCC, BBS2, ACTR1B, BRSK2, KIAA0586, CC2D1A, MKKS, CEP250, DCTN2, DCTN1, SFI1, CHEK1, CNTRL, PHF1, PPP4R3B, CLASP2, POC1B, PSKH1, GNAI1
Column: 41598_2020_68629_MOESM2_ESM.xlsx-Supp_Table_1-List_of_Centrosome_Genes_Included_in_Analysis
Caption: A list of all 367 centrosome genes (Supplemental Table **1**)  Supplementary Information 2

Genes (13): SPATC1, CEP76, NDRG1, CTNNB1, CEP72, NPM1, GAPDH, TBCCD1, ACTB, PTK2, MCPH1, NEURL4, CEP19
Column: 41598_2020_68629_MOESM2_ESM.xlsx-Supp_Table_2-Primer_sequences_for_qRT-PCR
Caption: A list of all 367 centrosome genes (Supplemental Table **1**)  Supplementary Information 2

Genes (9): CCDC124, TXNDC9, TTC19, CEP19, MVB12A, NDEL1, ACTR1B, CNTROB, KIZ
Column: 41598_2020_68629_MOESM2_ESM.xlsx-Supp_Table_3-Enrichment_of_centrosome_gene_alterations_in_p53_mutant_deleted_tumors
Caption: A list of all 367 centrosome genes (Supplemental Table **1**)  Supplementary Information 2

Genes (9): PLK2, PLK4, SASS6, CEP192, CEP152, TUBE1, CEP135, CETN2, STIL
Column: 41598_2020_68629_MOESM2_ESM.xlsx-Supp_Table_4-Genes_Required_for_Centriole_Duplication
Caption: A list of all 367 centrosome genes (Supplemental Table **1**)  Supplementary Information 2

Paper: PMC7368085
